Paper: PMC12552980
Gene lists read by software from the paper's tables and supplementary files (Rummagene). Names were converted to human gene symbols, whatever the organism studied; row order is not kept.

Column: mmc3.xlsx-Fig_4-Fig_4
Genes (10): ARAF, BRAF, HRAS, KRAS, MAP2K1, MAP2K2, MAPK1, MAPK3, NRAS, RAF1

Column: mmc3.xlsx-Fig_4-Unnamed_8
Genes (6): ARAF, BRAF, HRAS, KRAS, NRAS, RAF1
